Paper: PMC5906716
Gene lists read by software from the paper's tables and supplementary files (Rummagene). Names were converted to human gene symbols, whatever the organism studied; row order is not kept.

Column: fonc-08-00109.nxml--Antigen
Caption: The relative frequencies of monocyte subsets in the “healthy” group were 87.04% ± **3**  Mutational profile of chronic myelomonocytic leukemia patients% MO1TET2ASXL1SRSF2IDH2SF3B1SETBP1CSF3RNRASNPM1PTPN11DNMT3AJAK2FLT3KITRUNX1WT1U2AF1EZH2IDH1KRASCALRTP53Trisomy 14Monosomy 7Trisomy 8Other genetic abnormalities non-recurrent in myeloid diseasesNormal karyotype
Genes (5): CD14, CD2, CD24, NCAM1, PTPRC

Column: fonc-08-00109.nxml--Unnamed_0
Genes (22): ASXL1, CALR, CSF3R, DNMT3A, EZH2, FLT3, IDH1, IDH2, JAK2, KIT, KRAS, NPM1, NRAS, PTPN11, RUNX1, SETBP1, SF3B1, SRSF2, TET2, TP53, U2AF1, WT1
